Paper: PMC8123692
Source: Rummagene, which extracts columns of genes from supplementary tables. Genes are given as human symbols even where the study used another organism, and not in the table's order.

Column: ijms-22-04525.nxml--Subunit; ijms-22-04525.nxml--Unnamed_0
Caption: of eye morphology/differentiation. The results of this analysis are shown in Figure 4 and **Table 4**  Quantification of eye defects after silencing of genes coding for the subunits under investigation. About 60 flies were scored for each subunit. The results are expressed as % mean. p < 0.05 (*), compared to the control. § Simultaneous silencingcontrolBAP55DMAP1DOM/DOM-B §EAF6E(PC)GAS41MRG15PONTINREPTINTIP60YETIYL-1
Genes (8): VPS72, DMAP1, RUVBL2, RUVBL1, YEATS4, MORF4L1, MEAF6, KAT5
